Gene lists read by software from the paper's tables and supplementary files (Rummagene). Names were converted to human gene symbols, whatever the organism studied; row order is not kept.

Genes (1282): A2M, ABCC4, ACO1, ACTA1, ACTG1, ACVR1B, ACVR1C, ACVR2A, ACVR2B, ACVRL1, ADAR, ADCYAP1R1, ADIPOQ, ADIPOR1, ADIPOR2, ADM, ADM2, ADRB1, ADRB2, ADRM1, AEN, AGER, AGRP, AGT, AGTR1, AGTR2, AHNAK, AKT1, AKT2, AKT3, ALB, AMBN, AMELX, AMH, AMHR2, ANGPT1, ANGPT4, ANGPTL1, ANGPTL2, ANGPTL3, ANGPTL4, ANGPTL5, ANGPTL6, ANGPTL7, ANXA6, AP3B1, APLN, APLNR, APOBEC3A, APOBEC3C, APOBEC3F, APOBEC3G, APOBEC3H, APOD, APOH, APOM, AQP9, AR, ARAF, AREG, ARG2, ARRB1, ARTN, AVP, AVPR1A, AVPR1B, AVPR2, AZGP1, AZU1, B2M, BACH2, BCL10, BCL3, BDNF, BECN1, BID, BIRC5, BLNK, BMP1, BMP10, BMP15, BMP2, BMP3, BMP4, BMP5, BMP6, BMP7, BMP8A, BMP8B, BMPR1A, BMPR1B, BMPR2, BPHL, BPI, BRAF, BRD8, BST2, BTC, BTK, C3, C3AR1, C5, C5AR1, C8G, CACYBP, CALCA, CALCB, CALCR, CALCRL, CALR, CAMP, CANX, CARD11, CASP3, CAT, CBL, CBLB, CBLC, CCK, CCL1, CCL11, CCL13, CCL14, CCL15, CCL16, CCL17, CCL18, CCL19, CCL2, CCL20, CCL21, CCL22, CCL23, CCL24, CCL25, CCL26, CCL27, CCL28, CCL3, CCL3L1, CCL4, CCL4L2, CCL5, CCL7, CCL8, CCR1, CCR10, CCR3, CCR4, CCR5, CCR6, CCR7, CCR8, CCR9, CCRL2, CD14, CD19, CD1A, CD1B, CD1C, CD1D, CD1E, CD209, CD22, CD244, CD247, CD28, CD320, CD3D, CD3E, CD3G, CD4, CD40, CD40LG, CD48, CD70, CD72, CD74, CD79A, CD79B, CD81, CD86, CD8A, CD8B, CDC42, CDH1, CDK4, CELA1, CER1, CETP, CGA, CGB2, CGB5, CGB7, CGB8, CHGA, CHGB, CHIT1, CHP2, CHUK, CIITA, CKLF, CLCF1, CLDN4, CLEC11A, CLEC4M, CMA1, CMKLR1, CMTM1, CMTM2, CMTM3, CMTM4, CMTM5, CMTM6, CMTM7, CMTM8, CNTF, CNTFR, COLEC10, COLEC12, CORT, CR2, CRABP1, CRABP2, CREB1, CRH, CRHR1, CRHR2, CRIM1, CRIPTO, CRLF1, CRLF2, CRLF3, CRP, CSF1, CSF1R, CSF2, CSF2RA, CSF2RB, CSF3, CSF3R, CSH1, CSH2, CSHL1, CSK, CSPG5, CSRP1, CST4, CTF1, CTLA4, CTSB, CTSE, CTSG, CTSS, CX3CL1, CX3CR1, CXCL1, CXCL10, CXCL11, CXCL12, CXCL13, CXCL14, CXCL16, CXCL17, CXCL2, CXCL3, CXCL5, CXCL6, CXCL9, CXCR3, CXCR4, CXCR5, CXCR6, CYBB, CYLD, CYSLTR1, CYSLTR2, DAXX, DCD, DCK, DDX17, DEFA3, DEFA4, DEFA5, DEFA6, DEFB1, DEFB103A, DEFB103B, DEFB104A, DEFB105B, DEFB106A, DEFB107B, DEFB108B, DEFB112, DEFB115, DEFB116, DEFB118, DEFB119, DEFB121, DEFB123, DEFB124, DEFB125, DEFB126, DEFB127, DEFB128, DEFB129, DEFB132, DEFB134, DEFB136, DES, DHX58, DKK1, DLL4, DMBT1, DUOX1, DUOX2, EBI3, ECD, EDN1, EDN2, EDN3, EDNRA, EDNRB, EED, EGF, EGFR, EIF2AK2, ELANE, ELAVL1, ELN, ENG, EPGN, EPO, EPOR, ERAP1, ERAP2, EREG, ESM1, ESR1, ESR2, ESRRA, ESRRB, ESRRG, F2R, F2RL1, FABP12, FABP2, FABP3, FABP4, FABP5, FABP6, FABP7, FABP9, FAM3B, FAM3C, FAM3D, FAS, FASLG, FCER1G, FCGR2B, FCGR3A, FCGR3B, FCGRT, FCN2, FGA, FGF1, FGF10, FGF11, FGF12, FGF13, FGF14, FGF16, FGF17, FGF18, FGF19, FGF2, FGF20, FGF21, FGF22, FGF23, FGF3, FGF4, FGF5, FGF6, FGF7, FGF8, FGF9, FGFR1, FGFR2, FGFR3, FGFR4, FGFRL1, FGR, FIGNL2, FLT1, FLT3, FLT3LG, FLT4, FOS, FPR1, FPR2, FSHB, FSHR, FURIN, FYN, GAL, GALP, GALR2, GALR3, GAST, GBP2, GCG, GCGR, GDF10, GDF11, GDF15, GDF2, GDF3, GDF5, GDF6, GDF7, GDF9, GDNF, GFAP, GH1, GH2, GHR, GHRH, GHRHR, GHRL, GHSR, GIP, GIPR, GKN1, GLP1R, GLP2R, GMFB, GMFG, GNAI1, GNLY, GNRH1, GNRH2, GNRHR, GPHA2, GPHB5, GPI, GPR17, GPR32, GPR33, GRAP2, GRB2, GREM1, GREM2, GRN, GRP, GSK3B, GUCA2A, GZMB, HAMP, HBEGF, HCK, HCST, HDAC1, HDGF, HFE, HGF, HLA-A, HLA-B, HLA-C, HLA-DMA, HLA-DMB, HLA-DOA, HLA-DOB, HLA-DPA1, HLA-DPB1, HLA-DQA1, HLA-DQA2, HLA-DQB1, HLA-DRA, HLA-DRB1, HLA-DRB5, HLA-E, HLA-F, HLA-G, HMGB1, HMOX1, HNF4A, HNF4G, HRAS, HRG, HSP90AA1, HSP90AB1, HSPA1A, HSPA1B, HSPA1L, HSPA2, HSPA4, HSPA5, HSPA6, HSPA8, HTN1, HTN3, HTR1A, HTR3A, HTR3B, HTR3C, HTR3D, HTR3E, IAPP, ICAM1, ICAM2, ICOS, IDO1, IFI30, IFIH1, IFITM1, IFNA1, IFNA10, IFNA13, IFNA14, IFNA16, IFNA17, IFNA2, IFNA21, IFNA4, IFNA5, IFNA6, IFNA8, IFNAR1, IFNAR2, IFNB1, IFNE, IFNG, IFNGR1, IFNGR2, IFNK, IFNW1, IGF1, IGF1R, IGF2, IGF2R, IGL, IKBKB, IKBKE, IKBKG, IL10, IL10RA, IL10RB, IL11, IL11RA, IL12A, IL12B, IL12RB1, IL12RB2, IL13, IL13RA1, IL13RA2, IL15, IL15RA, IL16, IL17A, IL17B, IL17C, IL17D, IL17F, IL17RA, IL17RB, IL17RC, IL17RD, IL17RE, IL18, IL18R1, IL18RAP, IL19, IL1A, IL1B, IL1R1, IL1R2, IL1RAP, IL1RN, IL2, IL20, IL20RA, IL20RB, IL21, IL21R, IL22, IL22RA1, IL22RA2, IL23A, IL23R, IL24, IL25, IL26, IL27, IL27RA, IL2RA, IL2RB, IL2RG, IL3, IL31, IL31RA, IL32, IL33, IL33R, IL34, IL36R, IL38, IL3RA, IL4, IL4R, IL5, IL5RA, IL6, IL6R, IL6ST, IL7, IL7R, IL9, IL9R, ILK, INHA, INHBA, INHBB, INHBC, INHBE, INPP5D, INS, INS-IGF2, INSL3, INSL4, INSL5, INSL6, INSR, IREB2, IRF1, IRF3, IRF5, IRF7, IRF9, ISG15, ISG20, ISG20L2, ITGAL, ITGAV, ITGB2, ITK, JAG1, JAG2, JAK1, JAK2, JUN, JUND, KCNH2, KDR, KIR2DL1, KIR2DL3, KIR2DL4, KIR2DS4, KIR3DL1, KIR3DL2, KIR3DL3, KITLG, KL, KLKB1, KLRC1, KLRC2, KLRC3, KLRC4, KLRD1, KLRK1, KNG1, KRAS, LACRT, LALBA, LANCL1, LAT, LBP, LCK, LCN1, LCN10, LCN12, LCN15, LCN2, LCN6, LCN8, LCN9, LCNL1, LCP2, LEAP2, LECT2, LEFTY1, LEFTY2, LEP, LEPR, LGMN, LGR4, LGR5, LGR6, LHB, LHCGR, LIF, LIFR, LILRB3, LIMS1, LMBR1, LMBR1L, LOC102724971, LPA, LRP1, LRSAM1, LTA, LTB, LTB4R, LTB4R2, LTBP1, LTBP2, LTBP3, LTBP4, LTBR, LTF, LYN, LYZ, MALT1, MAP2K1, MAP2K2, MAP3K14, MAP3K8, MAPK1, MAPK14, MAPK3, MAPK8, MAPT, MARCO, MASP1, MASP2, MAVS, MBL2, MC1R, MC2R, MC3R, MC4R, MCHR1, MCHR2, MDK, MET, MIA, MICA, MICB, MIF, MLN, MLNR, MMP12, MMP9, MPL, MPO, MR1, MSR1, MSTN, MTNR1A, MTNR1B, MUC4, MUC5AC, MX1, MX2, NAMPT, NCK1, NCK2, NCOR2, NCR1, NCR2, NCR3, NDP, NDRG1, NEDD4, NENF, NEO1, NFAT5, NFATC1, NFATC2, NFATC3, NFATC4, NFKB1, NFKBIA, NFKBIB, NFKBIE, NFKBIZ, NFYA, NFYB, NFYC, NGF, NGFR, NLRX1, NMB, NMBR, NOD1, NOD2, NODAL, NOS1, NOS2, NOX1, NOX3, NOX4, NOX5, NPPA, NPPB, NPPC, NPR1, NPR3, NPY, NR0B1, NR0B2, NR1D1, NR1D2, NR1H2, NR1H3, NR1H4, NR1I2, NR1I3, NR2C1, NR2C2, NR2E1, NR2E3, NR2F1, NR2F2, NR2F6, NR3C1, NR3C2, NR4A1, NR4A2, NR4A3, NR5A1, NR5A2, NR6A1, NRAS, NRG1, NRG2, NRG3, NRG4, NRP1, NRP2, NRTN, NTF3, NTF4, NTS, NUDT6, OAS1, OASL, OBP2A, OBP2B, OGFR, OGN, OLR1, OPRD1, OPRK1, OPRL1, OPRM1, ORM1, ORM2, OSGIN1, OSM, OSMR, OSTN, OXT, OXTR, PAEP, PAK1, PAK2, PAK3, PAK4, PAK6, PCSK1, PCSK2, PDCD1, PDF, PDGFA, PDGFB, PDGFC, PDGFD, PDGFRA, PDGFRB, PDGFRL, PDIA2, PDIA3, PDK1, PDYN, PENK, PF4, PF4V1, PGC, PGF, PGLYRP1, PGLYRP2, PGLYRP3, PGLYRP4, PGR, PGRMC2, PI15, PI3, PIK3CA, PIK3CB, PIK3CD, PIK3CG, PIK3R1, PIK3R2, PIK3R3, PIK3R5, PLA2G2A, PLAU, PLAUR, PLCG1, PLCG2, PLSCR1, PLTP, PLXNA1, PLXNA2, PLXNA3, PLXNA4, PLXNB1, PLXNB2, PLXNB3, PLXNC1, PLXND1, PMCH, PML, PMP2, PNOC, POMC, PPARA, PPARD, PPARG, PPBP, PPIA, PPP3CA, PPP3CB, PPP3CC, PPP3R1, PPP3R2, PPP4C, PPY, PRDX1, PRDX2, PRF1, PRKCA, PRKCB, PRKCG, PRKCQ, PRL, PRLH, PRLHR, PRLR, PROC, PROCR, PROK1, PROK2, PRTN3, PSMB8, PSMC1, PSMC2, PSMC3, PSMC4, PSMC5, PSMC6, PSMD1, PSMD10, PSMD11, PSMD13, PSMD14, PSMD2, PSMD3, PSMD4, PSMD5, PSMD6, PSMD7, PSMD8, PSME1, PSME2, PSME3, PSPN, PTAFR, PTGDR, PTGDS, PTGER1, PTGER2, PTGER3, PTGER4, PTGFR, PTGS2, PTH, PTH1R, PTH2, PTH2R, PTHLH, PTK2, PTK2B, PTN, PTPN11, PTPN6, PTPRC, PTX3, PYY, QRFP, R3HDML, RABEP1, RABEP2, RAC1, RAC2, RAC3, RAET1E, RAET1G, RAET1L, RAF1, RARA, RARB, RARG, RASGRP1, RASGRP3, RBP1, RBP2, RBP4, RBP5, RBP7, REG1A, REG3G, RELA, RELB, RETN, RETNLB, RFX5, RFXANK, RFXAP, RHOA, RIGI, RLN1, RLN2, RLN3, RNASE2, RNASE3, RNASE7, RNASEL, ROBO1, ROBO2, ROBO3, RORA, RORB, RORC, RSAD2, RXFP1, RXFP2, RXFP3, RXRA, RXRB, RXRG, S100A1, S100A10, S100A11, S100A12, S100A13, S100A14, S100A16, S100A2, S100A3, S100A5, S100A6, S100A7, S100A7A, S100A8, S100A9, S100B, S100G, S100P, S100Z, S1PR1, S1PR2, SAA1, SAA2, SBDS, SCG2, SCGB3A1, SCT, SCTR, SDC1, SDC2, SDC3, SDC4, SECTM1, SEMA3A, SEMA3B, SEMA3C, SEMA3D, SEMA3E, SEMA3F, SEMA3G, SEMA4A, SEMA4B, SEMA4C, SEMA4D, SEMA4F, SEMA4G, SEMA5A, SEMA5B, SEMA6A, SEMA6B, SEMA6C, SEMA6D, SEMA7A, SEMG1, SEMG2, SERPINA3, SERPIND1, SFTPA1, SFTPA2, SFTPD, SH2D1A, SH2D1B, SH3BP2, SHC1, SHC2, SHC3, SHC4, SKIC2, SLC10A2, SLC11A1, SLC22A17, SLC29A3, SLC40A1, SLIT1, SLIT2, SLPI, SLURP1, SOCS1, SOCS3, SOD1, SORT1, SOS1, SOS2, SP1, SPAG11A, SPAG11B, SPINK5, SPP1, SRC, SST, SSTR1, SSTR2, SSTR5, STAB2, STAT1, STAT3, STC1, STC2, SYK, SYTL1, TAC1, TACR1, TANK, TAP1, TAP2, TAPBP, TAPBPL, TBK1, TCF7L2, TCHHL1, TEC, TEK, TFR2, TFRC, TG, TGFA, TGFB1, TGFB2, TGFB3, TGFBR1, TGFBR2, TGFBR3, THBS1, THPO, THRA, THRB, TIE1, TINAGL1, TK2, TLR1, TLR2, TLR3, TLR4, TLR7, TLR8, TMPRSS6, TMSB10, TMSB15A, TMSB15B, TMSB4X, TMSB4Y, TNC, TNF, TNFAIP3, TNFRSF10A, TNFRSF10B, TNFRSF10C, TNFRSF10D, TNFRSF11A, TNFRSF11B, TNFRSF12A, TNFRSF13B, TNFRSF13C, TNFRSF14, TNFRSF17, TNFRSF18, TNFRSF19, TNFRSF1A, TNFRSF1B, TNFRSF21, TNFRSF25, TNFRSF4, TNFRSF8, TNFRSF9, TNFSF10, TNFSF11, TNFSF12, TNFSF13, TNFSF13B, TNFSF14, TNFSF15, TNFSF18, TNFSF4, TNFSF8, TNFSF9, TOR2A, TPM2, TPT1, TRAF3, TRH, TRHR, TRIM22, TRIM27, TRIM5, TRPC4AP, TSHB, TSHR, TSLP, TUBB3, TXK, TXLNA, TYK2, TYMP, TYROBP, UBR1, UBXN1, UCN, UCN2, UCN3, ULBP1, ULBP2, ULBP3, UMODL1, UNC93B1, UTS2, VAV1, VAV2, VAV3, VCAM1, VDR, VEGFA, VEGFB, VEGFC, VGF, VIM, VIP, VIPR1, VIPR2, VTN, WFDC2, WFIKKN1, WNT5A, XCL1, XCL2, XCR1, ZAP70, ZC3HAV1, ZC3HAV1L, ZYX
Column: Table_2.XLSX-免疫基因集-ID
Caption: Click here for additional data file

Genes (550): ABCC4, ACTG1, ACVR1B, ACVR2A, ACVRL1, ADAR, ADIPOR1, ADM, ADRB2, ADRM1, AGER, AGTR1, AHNAK, AKT1, AKT2, AKT3, ANGPTL2, ANGPTL4, AP3B1, APLNR, APOBEC3C, APOBEC3G, APOD, APOH, AQP9, AR, AREG, B2M, BCL10, BECN1, BIRC5, BMP1, BMP4, BMP6, BMP8B, BMPR1A, BMPR2, BPHL, BRAF, BRD8, BST2, BTK, C3AR1, C5AR1, CACYBP, CALCA, CALCRL, CALR, CANX, CARD11, CASP3, CAT, CBL, CBLB, CCL13, CCL14, CCL18, CCL19, CCL2, CCL20, CCL21, CCL26, CCL28, CCL3, CCL4, CCL4L2, CCL5, CCL8, CCR1, CCR5, CCR7, CCRL2, CD1C, CD209, CD247, CD320, CD3D, CD3E, CD4, CD48, CD72, CD74, CD79A, CD79B, CD86, CD8A, CD8B, CDC42, CDH1, CDK4, CETP, CHGA, CHIT1, CHUK, CIITA, CKLF, CLCF1, CLDN4, CLEC11A, CLEC4M, CMKLR1, CMTM3, CMTM4, CMTM7, COLEC10, COLEC12, CRABP2, CREB1, CRIM1, CRLF1, CRLF3, CSF1, CSF1R, CSF2RA, CSF2RB, CSF3R, CSK, CTF1, CTLA4, CTSE, CTSS, CX3CL1, CXCL1, CXCL12, CXCL14, CXCL2, CXCL5, CXCL6, CXCL9, CXCR3, CXCR4, CXCR6, CYBB, CYLD, DAXX, DCK, DDX17, DEFA5, DEFB1, DES, DKK1, DLL4, DMBT1, DUOX2, EBI3, ECD, EDN1, EDNRA, EDNRB, EED, EGFR, EIF2AK2, ELAVL1, ELN, ENG, EPO, ESR1, F2R, F2RL1, FABP3, FABP4, FABP5, FAM3C, FAS, FCER1G, FCGR2B, FCGR3A, FCN2, FGA, FGF12, FGF2, FGFR1, FGFR2, FGFR3, FGFRL1, FGR, FLT1, FLT4, FOS, FPR1, FYN, GDF11, GDF2, GHR, GMFB, GMFG, GNAI1, GNLY, GRB2, GRN, GSK3B, GUCA2A, GZMB, HAMP, HBEGF, HCK, HCST, HDAC1, HDGF, HFE, HLA-DMB, HLA-DOA, HLA-DPA1, HLA-DPB1, HLA-DQA1, HLA-DQA2, HLA-DQB1, HLA-DRA, HLA-DRB1, HNF4A, HNF4G, HRAS, HSPA2, HSPA5, HSPA8, ICAM1, IDO1, IFIH1, IFNAR2, IFNGR1, IFNGR2, IGF1R, IGF2R, IKBKB, IKBKE, IKBKG, IL10RA, IL12RB1, IL13RA2, IL15RA, IL16, IL17RA, IL17RE, IL18, IL1R1, IL1RAP, IL20RB, IL23A, IL27RA, IL2RB, IL2RG, IL32, IL34, IL3RA, IL4R, IL6ST, IL7R, ILK, INHBA, INHBB, INHBC, INPP5D, IREB2, IRF1, IRF5, ISG20, ISG20L2, ITGAL, ITGAV, ITGB2, JAG1, JAG2, JAK1, JAK2, JUN, KDR, KITLG, KNG1, KRAS, LANCL1, LBP, LCK, LCN2, LCP2, LGMN, LGR4, LGR5, LIF, LIFR, LIMS1, LMBR1, LMBR1L, LRP1, LTB, LTBP1, LTBP2, LTBP3, LTBP4, LYN, MALT1, MAP2K1, MAP3K14, MAP3K8, MAPK1, MAPK14, MAPK3, MAPK8, MAPT, MARCO, MASP2, MDK, MMP12, MMP9, MR1, MSR1, MX2, NAMPT, NCK1, NCK2, NCOR2, NDRG1, NEDD4, NENF, NEO1, NFAT5, NFATC1, NFATC2, NFATC3, NFATC4, NFKB1, NFKBIA, NFKBIE, NFKBIZ, NFYA, NFYC, NGF, NGFR, NLRX1, NMB, NPR3, NR1D2, NR1I2, NR2C1, NR2C2, NR2F2, NR3C1, NR4A2, NR4A3, NR5A2, NRAS, NRP1, NRP2, NUDT6, OGN, OLR1, ORM1, ORM2, OSMR, OXTR, PAK1, PAK2, PAK4, PCSK1, PDGFA, PDGFB, PDGFC, PDGFD, PDGFRA, PDGFRB, PDGFRL, PDIA3, PDK1, PF4V1, PGF, PIK3CA, PIK3CB, PIK3CD, PIK3R1, PIK3R3, PIK3R5, PLA2G2A, PLAU, PLAUR, PLCG1, PLSCR1, PLTP, PLXNA1, PLXNA3, PLXNB2, PLXND1, PML, PPARA, PPARD, PPARG, PPIA, PPP3CA, PPP3CB, PPP3CC, PPP3R1, PPP4C, PRDX1, PRF1, PRKCA, PROC, PROCR, PSMC2, PSMC4, PSMD1, PSMD10, PSMD11, PSMD13, PSMD14, PSMD2, PSMD5, PSMD6, PSME3, PTAFR, PTGDS, PTGER4, PTGFR, PTH1R, PTHLH, PTK2, PTK2B, PTN, PTPN11, PTPN6, PTPRC, RABEP1, RABEP2, RAC1, RAC2, RARB, RARG, RASGRP3, RBP1, RBP2, RBP4, REG1A, REG3G, RELA, RELB, RFX5, RFXANK, RFXAP, RHOA, RNASEL, RORA, RXRB, S100A11, S100A13, S100A16, S100A2, S100A3, S100A6, S100B, S100P, S1PR1, S1PR2, SAA1, SAA2, SCTR, SDC1, SDC2, SDC3, SDC4, SEMA4A, SEMA4B, SEMA4C, SEMA4D, SEMA4F, SEMA5A, SEMA5B, SEMA6A, SEMA6B, SEMA7A, SERPIND1, SH2D1A, SHC1, SLC29A3, SLC40A1, SOCS1, SOCS3, SOD1, SORT1, SOS2, SP1, SPP1, SRC, SSTR1, STAT1, STAT3, SYK, SYTL1, TANK, TAP1, TAP2, TAPBP, TBK1, TCF7L2, TEC, TEK, TFRC, TGFA, TGFB1, TGFB2, TGFB3, TGFBR1, TGFBR2, TGFBR3, THBS1, THRA, TIE1, TINAGL1, TK2, TLR1, TLR2, TLR4, TMSB10, TMSB4X, TNC, TNFAIP3, TNFRSF10A, TNFRSF10B, TNFRSF10C, TNFRSF11B, TNFRSF12A, TNFRSF19, TNFRSF1B, TNFRSF21, TNFRSF4, TNFSF12, TNFSF13, TNFSF13B, TPM2, TRAF3, TRIM22, TRIM27, TRPC4AP, TXLNA, TYK2, TYROBP, UBR1, ULBP2, UNC93B1, VAV1, VAV3, VCAM1, VDR, VEGFA, VEGFB, VEGFC, VIM, VIPR1, WNT5A, XCL1, XCL2, ZAP70, ZC3HAV1, ZYX
Column: Table_1.XLSX-血管生成相关的免疫基因-ID
Caption: Click here for additional data file

Paper: PMC8554059
